Paper: PMC8154473
Gene lists read by software from the paper's tables and supplementary files (Rummagene). Names were converted to human gene symbols, whatever the organism studied; row order is not kept.

Column: medi-100-e26017.nxml--Gene_symbol
Caption: approach was employed to ultimately select 10 genes for inclusion in this signature (Table **2**)  10-Gene signatureIL15CCL8CLIC2SAMD9LTLR2HLA.DQB1IGHV1-18GBP4RARRES3APOBEC3G
Genes (8): SAMD9L, CCL8, TLR2, CLIC2, APOBEC3G, IL15, GBP4, PLAAT4
